Source: Rummagene, which extracts columns of genes from supplementary tables. Genes are given as human symbols even where the study used another organism, and not in the table's order.

Genes (2091): SFMBT2, RASAL3, CDC7, MYL6, ANP32B, TMEM106C, PEBP1, RBX1, AFF3, PCLAF, WDHD1, TIMM10, OXCT1, PARP1, PDCD1, H4C4, PAQR4, AURKB, FNBP1, CD3D, FXN, RFC5, COX5A, CCL20, DAZAP2, MBP, CFL1, RPL7, RICTOR, YTHDC1, CYTH1, NEDD9, SRSF7, SH3KBP1, ATXN7L1, PLAC8, RPL14, DNA2, VRK1, TRIM14, OSTF1, ORC1, TIMM8B, PA2G4, ILF3, CKLF, CD55, CXCR4, PRC1, SLC43A3, ZNF791, CCM2, STING1, TLE5, H3C2, CCT3, MCL1, AQP3, FAM241A, RPA1, DIAPH3, RPS29, HMGB3, ARIH1, EEPD1, SIRAL2, VDAC3, CD70, BCL2L12, OSER1, MCTP2, PLK3, JAZF1, TIMM13, RBM38, PCNA, SPATS2L, GSTO1, RPS16, RBM17, FRMD4B, MYBL2, ITM2B, S100A11, RNPS1, GIMAP1, HMGB2, RAB29, CEP152, EIF3E, SNX9, NCAPH2, H4C9, EIF1AX, TRAM1, MAF, TNFRSF1B, SH3BGRL, TM9SF2, LRRFIP1, SNRPA, RPS27L, NAA38, RPL8, LMNB1, PSMD1, SREBF2, POLR2E, CDK5RAP1, PPP1R16B, PSMA7, CCR5, DENND3, CNTRL, BRCA2, MXD3, CALM2, FAM177A1, CAPG, EPHA4, CEMIP2, GLO1, ZNF821, ATP5PF, RPL15, RPS2, GBP5, CENPX, SNED1, REL, TSC22D3, EXO1, RBBP8, IL2RA, MTHFD1, ETHE1, FGFBP2, NCF4, SETD7, BRK1, CYC1, PYCARD, SNRPD1, LGALS9, ZCCHC2, RPS4X, SGMS1, FABP5, GADD45A, H3-3A, P4HB, YEATS4, KDM2A, THEMIS, ARHGAP9, ARID4B, H3C10, HIF1A, CDK5RAP2, STAG1, RGS1, E2F1, EEF2, KLF2, KPNB1, TPGS2, PIK3CG, IFI27L1, SOD2, TXNL4A, HIVEP2, ENY2, ZEB1, UQCR10, NFE2L2, CTSH, RASGEF1B, SLC25A11, RHOH, CD7, PFN1, SPOCK2, MAML2, EEF1B2, GPR25, HNRNPA1, BCAT1, SKA1, PLAAT4, SYNE2, QTMAN, S1PR1, CD4, TAGLN2, TSPO, POLE, ARHGAP30, ORC6, TGFB1, STK17A, SRM, SELENOM, CHST11, DLGAP5, SNRPG, CSGALNACT1, UBE2C, KIF18B, CCDC66, SOCS1, NUP160, CAMK4, CALCOCO2, CAP1, APOBEC3B, PRP4K, ZBP1, ABRACL, H1-2, PCED1B, P2RY8, RPL31, H1-5, RPA3, MX2, CCSER2, CCNF, NFATC2, HSP90B1, SRSF4, ATP8A1, YWHAE, IL2RB, GPR132, ADAM12, PARP8, PSMB9, COX17, SLIRP, TANK, ADRM1, ISCA1, RTKN2, MAST4, FAF1, SNX17, CCT6A, ATXN1, LAIR2, H4C6, SRSF3, SERINC1, KIF15, PFDN4, PLIN2, NDC1, IFNG, BUB3, ARPC2, ACOT7, FAU, SLC37A3, ARHGAP15, ARAP2, UBE2T, TXN, NICOL1, DGKA, TMEM123, KIF4A, CD52, AURKAIP1, SUN2, RNF149, CALM1, ECT2, PYHIN1, IRF9, ACTB, PBK, LDHA, IKZF1, MX1, MT-ND4, POLR2L, IQGAP2, TRA2B, TUBA1B, CDC25A, MIS18BP1, HINT1, UBE2L6, RPS5, SGO1, DEK, UCHL5, SERPINB9, HLA-DPB1, RORA, RPL9, PPP5C, UST, MRPL17, CYFIP2, DBF4, PIK3R5, FUT7, PDCD5, WDR76, CISD3, PCNT, STIP1, RPL30, S1PR4, RNASET2, SASH3, SPN, POLE2, IFI44L, TAP2, CNST, ABCC1, COMMD6, NEDD8, UBXN1, STAT4, NR3C1, RAB11FIP1, DHFR, ZNF101, TRAK2, SEC14L1, LRRC8D, FANCA, MRPS18C, PFDN5, SEC61G, ATP5MC1, USP36, BCL2, FUS, RCAN3, LPP, RNF145, YWHAQ, ZFP36, DDX6, MT1X, TOMM20, PTGER4, GIMAP5, H2AC17, RPL19, LCK, PRF1, H3C7, MALT1, TRIM44, SMC3, MACROH2A1, ELOC, EIF4A3, LBH, UBL5, SMAP1, APOO, LSM7, TRAF3IP3, TUBGCP3, ZNRF1, MT1F, CIB1, XPO1, BUD13, RPLP0, ZNF281, PSMB3, PNRC1, TAMALIN, SHFL, CLIC1, RPL36A, RETREG1, MKRN1, PKIA, RSBN1, AGPAT4, SMC4, CPNE3, PREX1, CDKN1A, CLDND1, CD320, MKNK2, TEX30, RAD54L, MAGEH1, COMMD7, SF3B3, NDUFS6, CASP2, MCM10, H1-10, HECA, RAC2, NUCKS1, AHCY, CTSA, SON, C11orf98, SYNRG, MEA1, RPL10A, GNG5, INPP5D, SMC6, G3BP2, SELPLG, TNRC6B, DNAJC1, ITGB3BP, ROMO1, SEC11A, TOP2A, MELK, FANCI, MRPS12, COX6A1, CUL3, E2F2, UBE2E3, PIK3IP1, ZC3H7A, SIRPG, MACF1, ENTPD1, RAB30, TBC1D4, UBR2, DCUN1D5, POLD1, RPS18, CASP1, APMAP, SNRNP40, CLK1, LSM3, KIF20B, AP3M2, HAPLN3, POLR1D, DEAF1, RASA2, PDAP1, CCNB1, HCLS1, ALYREF, NUP50, OIP5, RPS27, FBL, TGFBR2, CTSS, LYST, CENPM, YIPF5, HIGD1A, CRTAP, DNAJC15, SRSF8, ARHGAP26, RFC4, DUSP10, RAD21, HAUS2, SUZ12, ZAP70, RB1CC1, ATF7IP2, MT2A, NFATC3, TAFA2, LRP10, EPRS1, PLEK, PELI1, MAL, BIRC2, IFITM3, GABARAP, DDAH2, PSMG2, KLRG1, RPS21, DSCC1, NUDC, ACD, TENT5C, SAT1, SNRPC, CARD16, CD2, CDKN1B, ARPC1B, ABTB3, TNFRSF14, DUT, RPS4Y1, EIF4EBP1, H2AC11, SMC2, SYAP1, IFI6, CKS2, PAICS, PLK4, BACH1, CEP128, CHEK1, HSPA5, MRPS16, NKTR, FCHSD2, EIF4E3, GGCT, EAPP, DIP2A, PSMA4, VAMP2, OSTC, VAMP8, SPON2, SELENOW, ITGB2, ARL6IP1, ZDHHC14, ANKRD44, FNDC3B, RHOC, POLR1H, HINT2, SOD1, CIP2A, ZGRF1, AFG2A, RPL23A, LSM4, H4C8, MANF, IFNGR2, HP1BP3, IRF7, IFI27, SNRNP25, SEM1, OTUD5, PTPN1, PGAM1, ETFA, PTPRJ, NCAPG, EEF1D, NF1, EIF3G, PHF1, H1-4, BIN1, KIF14, RPS15, UBA1, ZBTB38, FARSB, HIPK2, AKAP13, BRI3BP, CENPW, DDHD1, TEDC1, TALDO1, PTBP1, RPL11, CEP192, COPS3, CENPE, GZMB, NME2, DDB2, ILF2, FEN1, RSL1D1, PDE4D, LITAF, RPL21, ASH1L, DCTPP1, NCAPG2, H2BC14, POLR3K, USP15, LIMD2, MSH2, LYAR, JUND, PLPBP, PDE3B, ZNF292, MRPL52, TLK1, NCALD, BCAS3, UQCRQ, H4C2, NDUFB2, ID1, ARHGAP19, OXNAD1, HS3ST3B1, CCNL1, CLSPN, CDKN2C, IRAG2, RPS25, HEBP2, NAP1L4, ATP13A3, NUP155, S100A4, CYBA, PWP1, CBX5, IL6ST, CENPP, SETD2, TNFSF9, CBX1, MT-CO1, NPDC1, MCUB, ITGB1, HMGA1, GNA15, POLD4, SMDT1, AKIRIN2, MRPL51, PSMD9, F2R, IFI16, LGMN, CDT1, GPRIN3, PASK, SELENOH, NCOA3, IL4R, E2F8, NEIL3, SGTB, MYO1F, CLEC2D, RPL12, ADGRE5, GLRX, ATOSA, GZMA, TFDP1, ISCU, RBBP4, PCID2, WHRN, HNRNPAB, H2AC15, NECAP2, TBC1D10C, SDF2L1, DDX3Y, THOC3, NDUFA6, CENPH, TPST2, SPC24, DAD1, PIM3, PPP1R18, NUTF2, RALY, SNRPD2, THADA, CSE1L, CENPN, NPC1, BIN2, GMEB1, TOMM5, STOM, S100A6, TNFSF12, MAD1L1, CD6, DDIT3, POU2AF1, PSME2, LPXN, COX8A, CXCR3, RIF1, PFKFB3, SNRPA1, RORC, TERF2IP, PGLS, EEIG1, H4C1, MAN1A2, PSMA6, CCNB2, WASF2, RAB8B, NOL7, ARRDC2, HSP90AB1, TIAM1, KMT2E, NFYB, CTLA4, TSHZ2, PCSK7, F5, LY6E, EEF1G, RHEB, TSC22D2, ABTB1, GPR155, CCDC7, MCM8, TMEM65, CD3G, NUDT16, GPR183, RPL29, EPB41, ACAP2, VIM, RPS3A, FANCD2, RPL41, RAD51AP1, ARL4C, MT-ND4L, SAC3D1, PRELID1, LCP1, NCAPH, MIF, RBBP7, IKZF2, ANP32E, RCC1, NFKB1, RFC1, PTGES3, DCTN3, PPP1CA, CASS4, NFKBIZ, ENC1, MT-ATP6, HAUS8, MRPS33, TMEM109, RPL36, STK17B, TULP4, CNN2, PDS5B, RPL5, CHST12, PKM, EVL, TMEM156, PPP1R15A, ETV6, SLC44A2, MYDGF, TIGIT, KPNA2, TMEM140, NACA, UBE2B, BRCA1, CENPU, RPL24, PRDX2, CDK1, MAZ, FKBP5, TXN2, CDK17, LAGE3, BUB1, BPTF, MASTL, TFRC, RABGAP1L, SRSF10, SET, MTCH2, COL5A3, TRMT112, H3C8, PGD, SCML4, SERINC5, CIAO2B, RFC2, PGM2L1, H2BC17, PXMP2, CORO1A, PRR13, CD96, RPL22, IFITM2, TNFRSF25, RSRC1, ANAPC11, RANBP1, ITGA4, SKA2, KDSR, CENPA, RYBP, CHCHD1, HSPB1, PSMD11, MYCBP, NETO2, TMEM59, CST7, COX20, ESCO2, OAS1, SETD1B, ZEB2, SYTL2, NRM, STIL, CD2BP2, RPL39, HLA-F, SYTL3, CMC2, VDAC1, BRWD1, AKT3, HMGN1, DTYMK, CREG1, CDCA5, NKG7, ZDHHC12, LMNB2, BST2, RASSF5, PHF3, ADAM19, DUSP2, CIT, NDC80, RPS19BP1, THEM4, PRDM2, E2F7, MDH1, CSRNP1, HERPUD1, CDC25B, H2BC12, ATM, PFDN6, MCM5, KIFC1, CDC14A, EBNA1BP2, PMVK, HJURP, GPSM3, MAP3K4, SPAG5, JMJD1C, PIM2, TRIM22, NR1D2, BCL6, FKBP2, JUN, MAD2L1, PRIM1, H2AZ1, TMEM167A, CCT2, KANSL1, SUPT16H, FHIT, CHST7, TTF1, CD3E, ACTN4, CD53, LDLRAD4, DCXR, MSI2, ZYX, BTN3A1, WIPF1, CHCHD2, NDUFB10, VOPP1, GMNN, CCNI, HNRNPC, APOL6, PCBP2, ZNF652, ADAP1, GAPDH, TIMD4, UPF3A, PSAP, LMAN2, RFTN1, LAPTM4A, MKI67, IFI27L2, PHB2, RSRP1, MRPL41, ITFG1, CDC6, BCL3, TMEM243, LSP1, TNFSF13B, EZH2, GRK5, NUMA1, KNTC1, LY75, ARHGAP11A, TNFRSF4, SAE1, TKT, AP2S1, IGFBP4, PHACTR2, DTL, PRIM2, H2AC12, GADD45B, HSPH1, IL16, BTG1, RNMT, CAPNS1, SPTAN1, ICOS, MCM2, EEIG2, PPP1R14B, SCAF11, ZNF331, PLK1, MCM6, PPM1G, RAB8A, ARHGDIA, NDUFC1, TIPARP, ATP5F1B, CASK, CD69, RPL23, CDKN2D, NME1, EPC1, CAT, MSN, ZNF706, HELLS, DNAJC9, IL32, NUSAP1, CD59, WWP1, ANKRD12, H2AC7, SSB, SLC2A3, MAGOHB, ZNRF2, C21orf58, IFI44, INCENP, KIF5C, HIRIP3, STAMBPL1, GINS2, WDR26, TMEM71, EIF2AK2, DYNLL1, UBE2F, IKZF3, RAD51C, RGCC, PGK1, HMGN2, RPS24, TOX, BAK1, RBL1, HAVCR2, ATAD2, SLC25A3, MED13L, COA4, BCL2A1, BTG2, RAB3GAP1, CARD8, RPL27A, KLF6, HNRNPF, SP110, SKA3, SAMD9L, PRMT1, STK10, AURKA, DYNLRB1, ANXA2, RPS17, CREBRF, FYN, SVIL, CDCA2, HCST, COX7B, TRIM28, DBI, ST8SIA1, RPS26, KAT2B, LIMS1, DDX11, GIMAP7, BACC1, CLIP1, H2AC13, SP140, FBXO5, HLA-G, LTB, BRD2, RASGRF2, NDUFC2, ANKRD11, EIF2S1, CORO7, PSMB10, HIVEP3, PRKCH, CSTB, TCP1, RPL27, JPT1, CENPK, STOML2, ARPC5, HOOK2, NUDT21, BACH2, NUDT1, NUP153, BICDL1, TUBA1C, GPBP1, RPL13A, IFT25, BUB1B, CCNH, SEC13, POLD2, PTPN4, HNRNPH1, LY96, OGA, ZWINT, WWOX, XRCC6, TC2N, PRMT2, LGALS1, RHBDD2, ENOSF1, POLA1, DNMT1, CHD2, RAD23A, ANAPC15, ACAT2, CERS6, CDCA7, STAM, UBASH3B, HACD4, PSMC3, YPEL2, WDR1, TTC3, CCT7, NSA2, CORO1B, MGAT4A, ECI1, NOP56, SH2D2A, TPT1, CAMK1D, RNF19A, PAG1, PDIA6, ANLN, ALOX5AP, FANCG, H3C12, CHAF1A, UHRF2, HLA-DRB1, PNISR, DNAJB1, CCDC107, LMBRD1, GSTP1, NLRP1, AREG, SAMHD1, H3C11, BARD1, HNRNPA3, PITPNC1, ELL2, HLA-C, BRD7, EIF3F, SRSF2, POLA2, TNIP3, NDUFV2, GALM, YBX1, FTL, PRKCB, PPP3CA, NUF2, H2AC6, PPIF, CDK4, TRIB2, SOCS3, CD27, IL10, NAE1, FOXO1, PRKCA, IL10RA, MIDN, RFWD3, HERC1, POLE3, ITGAE, TOMM6, SLA, CXCR6, ESR2, IFNAR2, PTPN13, RASGRP2, NFATC2IP, PPIB, ALKBH7, PHF19, SATB1, IL12RB2, EVA1B, PPIH, SRGN, RNF168, UTY, RNF213, CEBPB, TROAP, CALR, RPL6, HDGF, TSPAN5, ADAR, SLC1A5, RPL18A, COTL1, TNFAIP3, FBH1, HAX1, CD44, MRPL3, MAP2K2, UBE2I, POP7, DOCK10, VPS29, ATP5MK, DUSP1, TTF2, TNFSF8, CHKA, DDIT4, GLG1, LMO7, CTCF, CCR6, HLA-DPA1, GBP2, H2BC21, CAST, NR4A3, VAV3, GIMAP4, PRKDC, EXOSC8, SYNE1, TCP11L2, RAB5IF, PSMD8, SAMSN1, TARS1, UBA2, SPCS2, HSP90AA1, DTHD1, PGP, RPL13, CDC123, HLA-A, SMC1A, BAZ1B, PBRM1, ANXA1, H2BC9, CDK2, ATP5MC3, NUP37, TNIK, MRPL27, NELFCD, LY9, NHP2, CCND3, ACTR3, RUVBL2, PTPRCAP, ARL6IP5, BIRC5, H4C5, CLTA, SHMT1, KIF11, REEP5, MCM7, CTSD, RPL3, PACS1, CLIC3, PARP12, RPL26L1, TPP1, JUNB, UBE2S, RABAC1, SRP9, DHRS7, CASP8, FOXM1, TNRC6A, SSRP1, CYB5B, CBLB, BATF, SDCBP, IER2, ANXA11, TBCC, TMEM256, TUBA1A, CKAP2L, FOXP1, FLT3LG, CACYBP, FOS, IGF2R, ZFP36L2, SIPA1L1, PSMA2, STAT2, SNX6, CRIP1, GK, CARHSP1, ANK1, TACC1, ARHGEF1, SKIL, CPAP, NDUFB6, BTN3A2, ID2, IRF2BP2, TACC3, LYPD3, PKMYT1, HSD17B10, CENPF, RPL38, APBB1IP, CDCA8, RPL26, EVI2B, CHEK2, XBP1, HSD17B11, HMGB1, CCR7, RNASEH2A, ADAM10, FAM111B, TCF7, SSR3, NR1D1, TMEM258, ATP5MC2, USP46, TMPO, DONSON, TOPBP1, ELF1, RPL4, MYCBP2, RPL35A, ANK3, UHRF1, PHLDB3, RNASEH2C, CCR4, CMTM3, NCAPD2, CA5B, NUP85, CENPQ, LRR1, ARID5B, SSR2, PSMC5, RPS6, TPI1, H2AC4, ACTN1, PCBP3, PTPN22, FIRRM, MCM4, CDK2AP1, RFC3, ASPM, RPL22L1, RPS19, PDK1, RAP1GDS1, MSH6, C12orf57, MAX, PRDX1, TYMS, THEMIS2, PPIA, MT1G, UNG, L3MBTL3, TPM3, WNK1, SBDS, ANTXR2, RPS9, RACK1, DDX5, ANP32A, YPEL3, ARF5, KRT10, RPS27A, ACP1, HSBP1, PRDX5, MT-ND5, H2AC25, SF3B2, DNM2, RAP1A, RPL34, VPS13B, VPS37B, EMB, PGAP1, IMPDH2, PIAS1, C1QBP, APOBEC3H, ITGB1BP1, BRI3, SNRPE, GPI, CKS1B, RPL10, NFAT5, RFFL, TMSB4X, BTF3, SEPTIN11, IRF2, GTSE1, H2AZ2, RPS15A, COPZ1, H2BC18, MXD4, SUCLG1, RILPL2, EML4, UFD1, RPS20, HACD3, HNRNPD, LIN54, DYNC2I2, IRF1, NOSIP, CEP55, PHKB, TBXAS1, ANXA4, HNRNPLL, IGBP1, ISG15, ARL3, SRI, MTFR2, CCDC57, CCNG2, EIF4A1, NASP, ZDBF2, TTC39C, STN1, UBE2K, RTN3, ASXL1, PHB1, B2M, CHD7, PSMB1, SPCS3, HPGD, RAD51B, EIF4B, HSPA8, PDE4B, FCMR, S100A10, SRSF1, PARK7, KIF22, SEC61B, CLN3, ASF1B, DDX17, EIF2S2, SNRPD3, PCMT1, RPS8, GATA3, TOMM7, GK5, H2BC15, UBL3, CENPC, RPL17, PSMB6, PSMC2, ATP6V1G1, SMS, WDR62, ZC3H12D, TRIP13, TMX4, VPS13C, UBA52, SLC35D2, RRM1, EIF1B, KLF3, PHPT1, H3C4, CD74, NDUFAF3, FAAH2, HAT1, GSTK1, NT5C3A, ACYP1, GPHN, UBR7, PRDX3, DDX60L, CANX, EIF1, AKAP9, USP9Y, TK1, ACTL6A, NPC2, FXYD5, ESYT2, DSN1, TLN1, GZMH, SKAP1, EFHD2, ETS1, MAP3K1, SIT1, HNRNPR, BANF1, FOXP3, ICA1, CCL4, CD300A, DDX39A, CDC42SE2, SLBP, CDKN3, EIF3L, ABI1, RPL28, RPS14, PRDM1, IDS, AHNAK, NPM1, NFATC1, H2BC5, LGALS3BP, CMTM7, MIS18A, EPSTI1, CEP295, NMRK1, STMN1, ALDOA, UGCG, RUNX3, DENND4A, TP53INP1, RPL32, IL7R, CKAP2, SAMD3, RCC2, KHDRBS1, MRPL18, INPP4B, ENO1, VAMP5, PTTG1, CD5, KNL1, PTPRC, PRKX, RTTN, IER3IP1, FAM111A, CDCA3, PPP2R5C, CDCA4, ITSN2, TP53BP2, RIN3, ERBIN, TESPA1, H2AC21, ABHD17A, PPP1CB, PBXIP1, DPYD, CD38, ACAT1, RAD51, MT1E, ADTRP, PRKCQ, H2AC14, GPR65, SH3BGRL3, ARMH1, MMADHC, GPCPD1, SRRM2, ATP5MF, SNRPB, MAP3K5, N4BP1, RPL39L, TAX1BP1, CERK, LRBA, KIF18A, ERN1, NHERF1, CMSS1, CNOT6L, SMCHD1, CALCOCO1, CSGALNACT2, DUSP4, H1-1, SHCBP1, SDHD, KIF5B, NCAPD3, MTHFD1L, JMY, PDIA4, H2AC20, RPL7A, PABPC1, TXNDC17, CFLAR, GNAQ, GABARAPL1, DEPDC1B, C12orf75, AKNA, CD81, LSM2, YWHAH, RPS12, HMMR, TMEM50A, MCMBP, LIG1, PDS5A, NDUFB3, MRPL16, RGS10, EIF4A2, HNRNPM, DGKE, MAP4K4, EIF1AY, ARID5A, SLC25A6, FLNB, PTMS, SYNCRIP, LRRC59, WSB1, CMTM6, LIME1, RIPOR2, BOLA3, PHF11, KHSRP, HNRNPA2B1, UBALD2, RPLP1, FAM117B, TTK, DRAP1, VPS54, SACK1D, XRN1, HOPX, FTH1, BAZ1A, MRPS34, TRIM59, H2BC3, CYTIP, FRY, CD247, SIVA1, MRPL36, CBFB, NUCB1, TTN, TIMCC, MGAT5, PIM1, GABARAPL2, SYTL1, EXOSC9, NONO, GYPC, RAPGEF6, CHD1, CENPO, PAIP2, JARID2, PRR5, NIBAN1, H2BC13, PLCL1, RPLP2, BIRC3, LAG3, UQCRC1, AUTS2, RPL37A, CEBPD, DEF6, THRAP3, SRRM1, SHMT2, AHSA1, SORL1, KAT6B, HSPD1, ATP5F1E, CDC20, HAUS1, CDC45, SLC20A1, UCP2, TMT1A, FANCB, ADA, GAB3, KIF23, RPA2, GPR171, PIK3CA, BRIP1, RPL18, IRS2, TPM4, FYB1, UBC, SGO2, SNRPF, YPEL5, HSPE1, CTDSPL2, GZMK, SSBP1, NUP107, TRAT1, RNASEK, NDUFB1, EXOC4, SCMH1, VASP, MRPL12, NUCLEOLIN, ISG20, RDH10, SRSF9, ARF6, IL21R, CD37, ADAM8, H4C3, EIF4G1, BABAM2, ZC2HC1A, SASS6, HOXB2, UQCC2, MGST2, ICAM2, ANXA5, KLHL2, UBE2N, H2AX, SRPK2, RPS3, CLN6, LUC7L2, APOBEC3C, HBP1, APOBEC3G, ITGAL, CSNK2B, NDUFB7, PSIP1, EIF5B, PPP1CC, ASAP1, ODF2L, PSMD2, EBP, HADH, DENND2D, FURIN, DERA, BLVRA, LBR, KLRB1, PGRMC2, PMAIP1, H2BC26, CLNS1A, RPN2, RECQL, IDH2, STK24, EEF1E1, RPS28, PNP, SAMD1, CDK2AP2, CIRBP, CCDC34, PRR11, MRPL10, RRP7A, NDFIP1, EXOSC3, XRCC5, POLD3, R3HDM4, EIF5A, CHI3L2, SAMD9, PSMA5, BNIP3L, H2BC11, CD99, FDPS, MCUR1, POLQ, HERC5, TRANK1, RPL37, BLM, MPP7, TCF19, HDAC1, UGP2, N4BP2L2, COX7A2, CYLD, YARS1, LAT, ITPKB, TXNIP, RAP1B, ACTG1, CTNNAL1, SLC25A5, TUBB4B, TAF15, IL18R1, PIK3R1, SLAMF6, ARPC3, ABLIM1, LTK, MPHOSPH9, RAP2A, SARAF, SLA2, PERP, DUSP16, TNFAIP8, PDCD4, SESN3, HLA-B, FKBP3, SLFN5, PIP4K2A, TOX2, NDUFAB1, HLA-DQB1, PPA1, RPS23, NAP1L1, MRPL4, HLA-E, APRT, SEC62, NSD3, C1orf162, AKR1B1, ACAP1, CTSC, GLRX5, TUBB, CCNA2, ICAM3, TMEM160, ATP2B4, H2AC8, TGFBR3, SPC25, DYNLT2B, PHC3, TRAF3, RSF1, ESD, SQSTM1, RESF1, ATRX, CCNE2, SPPL2A, NR4A2, MAP1LC3B, KRAS, ZNF367, ERH, ATP5PB, TPX2, FAS, MT-ATP8, GSPT1, PSMB5, IFITM1, TIMELESS, GRAP2, LCP2, CDC42SE1, STAT3, PHTF2, CCND2, DDX21, MICOS10, P2RY10, RPS11, LEPROTL1, TRADD, SHISA5, H3C3, SUB1, CEP78, MORC3, GLCCI1, TUBA4A, MLEC, SMAD7, ARHGAP10, SIK3, RAB27A, SYF2, NINJ2, APPL2, DDX24, ATP5F1A, H2AC16, LEF1, ACSL6, STAT1, RRM2, UTRN, ITK, DUSP5, DHX15, EZR, LMO4, CMTM8, KBTBD2, GLIPR1, KDM6B, HNRNPU, COPB2, RPSA, BHLHE40, RAN, SP100, DPEP2, CBX3, ATOX1, NSD2, USP3, MND1, CCT5, RPS13, PAM, NCOA7, NSG1, BAZ2A, TCAF2, LDHB, ATP5IF1, STK4, ARHGAP25, USP1, EEF1A1, SMAD3, XAF1, NUDCD2, B4GALT1, RPS7, PTMA, PSMB8, RACGAP1, RASA3, TUBG1, SSH2, RNF125, IL2RG, MICB, GGH, RNF214, TXK, KRTCAP2, RALA, SLC12A6, CX3CR1, PTK2B, LAPTM5, REEP3, ATAD5, ERI1, CCT4, GZMM, LSM5, GGA2, TM9SF3, CRYBG1, UQCRH, MRPL14, CCNE1, MRPL13, MCM3, PPP1R2, ZFP36L1, ZMYM2, PSMB2, BEX2, CENPL, PDIA3, PSMA3, NOP53, MCTS1, SYPL1, PLSCR3, LAIR1, FOXN3, TAGAP, NABP2, RBM8A, KDM7A, RASGRP1, SMAP2, CLEC2B, FKBP11, CREM, ARL6IP6, POMP, CKAP5, SGK1, GMPS, H1-3, BCL11B, POLR2F, RBMS1, KIF2C, RAPGEF1, CCL5, TNFRSF18, RBFOX2, SCAND1, LGALS3, RTCA
Column: NIHMS2069112-supplement-3.xlsx-A_Significantly_enriched_gene-Table_S5A_Significantly_enriched_genes_in_each_Seurat_cluster

Paper: PMC12032839 (part 1 of 2)
